Paper: PMC12321396
Gene lists read by software from the paper's tables and supplementary files (Rummagene). Names were converted to human gene symbols, whatever the organism studied; row order is not kept.

Column: jci-135-186915-s121.pdf-10-Unnamed_3
Genes (15): ALPL, AMPD3, CLDN14, CYP24A1, DGKD, DGKH, GNAZ, HIBADH, KCNK5, SEMA6D, SLC22A2, SLC34A1, SOX9, TRPV5, UMOD

Column: jci-135-186915-s121.pdf-13-CASR
Genes (15): ABCG2, AQP1, ASCC3, CALM1, HIBADH, HLA-DQA1, KCNK5, L3MBTL3, RRAGD, SLC22A2, SLC34A1, TMEM171, TRPV5, UGT8, VEGFA

Column: jci-135-186915-s121.pdf-15-BCAS3
Genes (7): BCAS3, CLDN14, CYP24A1, GIPR, GNAZ, SOX9, STAP2

Column: jci-135-186915-s121.pdf-16-Gene
Genes (43): ALPL, AQP1, ASCC3, ATG16L1, CASR, CDK12, CLDN10, CYP24A1, DGKD, DGKH, FBXL20, GCKR, HIBADH, KCNK5, LMAN2, LSM2, MED1, MRPL33, MSH5, MXD3, NSD1, PDILT, POU2AF1, PRELID1, PTGER1, PTGS2, RAB29, RAP1GAP, RBKS, RGS14, RNLS, SAG, SLC30A10, SLC34A1, TAX1BP1, TBX2, TFAP2B, TMEM89, UGT8, VARS1, YAF2, ZFPM1, ZNF512

Column: jci-135-186915-s121.pdf-16-Gene_1
Genes (43): ABHD16A, AMPD3, AP1S3, AP4E1, BCR, CHAF1B, CLDN14, CSNK2B, DXO, DZIP1, EPRS1, FGFR4, FTO, GCAT, GIPR, JAZF1, KLK15, KYAT3, L3MBTL3, LST1, LY6G6F, MICA, MICB, NUCKS1, PARD3, PLCL1, PPHLN1, PPP2R1B, PRKAG2, RAB36, SF3B1, SIK2, SLC12A3, SLC15A2, STAP2, TIPE3, TMEM171, TNXB, TRIOBP, TRPV5, USP50, VWA7, ZCRB1

Column: jci-135-186915-s121.pdf-16-Gene_2
Genes (42): AQP4, ARHGAP27, ATP6V1G2, BABAM2, BAG6, C2, CMIP, CRHR1, CRYAB, CUL2, DDR1, DDX41, DNAH6, EPHB6, FAM209A, FDXACB1, FKBPL, FOXL2NB, HSPG2, ITIH1, ITIH3, ITPK1, KANSL1, KEL, MAPT, NEU1, PDE3A, PDE4D, PKN1, PLEKHM1, PSORS1C1, QPCTL, RSPH14, SLC14A2, SLC45A3, SPPL2C, STH, TFEB, TRPM7, TRPV6, USP40, VPS13B

Column: jci-135-186915-s121.pdf-19-Unnamed_1
Genes (6): ANXA9, AOPEP, DGKD, SLC30A10, SNORC, ZFHX3

Column: jci-135-186915-s121.pdf-23-Unnamed_1
Genes (5): APCS, CYP24A1, MAFB, ZFHX3, ZFPM1

Column: jci-135-186915-s121.pdf-25-Unnamed_0
Genes (6): ANXA9, CYP24A1, DGKD, SLC30A10, SLC34A1, SNORC

Column: jci-135-186915-s121.pdf-26-Unnamed_0
Genes (8): CYP19A1, CYP24A1, DGKD, MAFB, SLC34A1, SNORC, ZFHX3, ZFPM1

Column: jci-135-186915-s121.pdf-28-Gene_of_candidate_variant; jci-135-186915-s121.pdf-30-Gene
Genes (5): CYP24A1, DGKD, MAFB, SLC34A1, ZFPM1

Column: jci-135-186915-s124.xlsx-Figure_S5-Unnamed_1
Genes (13): ANXA9, AOPEP, APCS, CYP19A1, CYP24A1, DGKD, FAM20A, MAFB, SLC30A10, SLC34A1, SNORC, ZFHX3, ZFPM1
